Paper: PMC5111629
Source: Rummagene, which extracts columns of genes from supplementary tables. Genes are given as human symbols even where the study used another organism, and not in the table's order.

Column: nihms772406.nxml--SYMBOL
Genes (39): ABCA1, ABCC4, ABCG1, ACACB, ADTRP, ALDH4A1, ANKRD29, ANKS3, ARL15, BCAR3, BEND5, C1orf116, C1orf21, C1orf74, CA12, CALCB, CAPN2, CDK11A, CDK6, CHML, COL16A1, CPEB2, CPT1C, CREBRF, CUEDC1, CYP1B1, DDIT4L, DGLUCY, DIP2C, DIS3L2, EDN1, EMP1, ENDOD1, ETS2, FKBP5, NIBAN1, RETREG1, TENT5B, ZBED8L

Column: nihms772406.nxml--SYMBOL_1
Genes (23): FOXC1, FOXN4, FOXQ1, FXYD3, GAL3ST4, GARNL3, GDF15, GHR, HDAC11, HES6, HMGCS2, HMOX2, HOMER2, HOXC8, HS6ST1, HSPA2, IGSF21, KCNK13, KCNK17, KDM7A, KLK3, KLK4, LEPROT

Column: nihms772406.nxml--SYMBOL_2
Genes (24): CIMAP1D, KIZ, LPCAT4, MAFB, MBOAT2, MBP, MCOLN2, NRK, NUMBL, OAZ2, PALMD, PCDH20, PIGL, PM20D1, PNPLA7, PPFIBP2, PPP1R3E, PRICKLE1, PTPRR, PXK, REPS2, RHOU, RNF144A, SASH1

Column: nihms772406.nxml--SYMBOL_3
Genes (36): B3GNT6, CAMK1G, CGA, FANCB, MALL, SENP7, SERHL2, SERPINE2, SGCB, SGPP1, SLAIN1, SLC16A9, SLC45A3, SORD, ST3GAL6, STXBP5, TBC1D16, THAP3, TINF2, TMEM45B, TMPRSS2, TRIM36, TRPM8, TSPAN33, TTC7B, UHMK1, ULK2, VWA3A, WIZ, YPEL1, ZFX, ZNF264, ZNF30, ZNF350, ZNF414, ZPLD1
